Paper: PMC9665962
Gene lists read by software from the paper's tables and supplementary files (Rummagene). Names were converted to human gene symbols, whatever the organism studied; row order is not kept.

Column: ABPID9-000006-046105_1.nxml--Gene
Caption: β-actin (ACTB) was used as the housekeeping gene. The primers used are listed in **Table I**  List of primers for PCRACTBERGCLDN5ANGPT1ANGPT2CDH5FIGFTIE2VEGFACD31TJP1ECAD
Genes (12): ACTB, ANGPT1, ANGPT2, CDH1, CDH5, CLDN5, ERG, PECAM1, TEK, TJP1, VEGFA, VEGFD
